Source: Rummagene, which extracts columns of genes from supplementary tables. Genes are given as human symbols even where the study used another organism, and not in the table's order.

Genes (10): CD59, CFH, FGG, H2BC18, H4C1, ITIH2, PFN1, SERPINC1, THBS1, TMSB4X
Column: biomolecules-13-00046.nxml--Protein
Caption: from both [8,9], we identified 13 differentially expressed proteins having ≥30% heritability in erythrocytes (**Table 2**)  Heritable proteins differentially expressed in COVID-19 disease states. Proteins with ≥30% heritability in erythrocytes were identified. ↑/blue indicates upregulation in the associated disease state (non-COVID-19, non-severe COVID-19, and severe COVID-19) in the [9] dataset; ↓/red indicates downregulation. Proteins represented in the “Upregulated in COVID” column were identified in the [8] dataset; no downregulated proteins in this study met the heritability thresholdCD59ITIH2HP; HPRCFHPFN1C4B; C4ATHBS1HIST2H2BFSERPINC1TMSB4XFGGHIST1H4ADEFA3; DEFA1

Paper: PMC9855380
